Source: Rummagene, which extracts columns of genes from supplementary tables. Genes are given as human symbols even where the study used another organism, and not in the table's order.

Genes (257): AADAT, ABCA1, ABI1, ACAA2, ACBD6, ACOT4, ADAM19, ADK, ADNP, AFG3L2, AGFG1, AIFM1, AKAP6, AKTIP, ALDH3A2, ALDH5A1, ALPI, ANO3, ARCN1, ARFGAP3, ARHGAP12, ARHGEF6, ARL3, ARMCX5, ARRDC4, ASCC1, ATP2B4, ATP8B1, BICC1, BIN1, C17orf100, C21orf58, C2CD2, C2orf69, CAMKMT, CAND1, CASP2, CCDC89, CDC123, CDC50B, CDCA4, CDH13, CDYL, CEP162, CMSS1, COG6, COG7, COL1A1, COPS7B, CRADD, CRYZL1, CUTC, CYB561D1, DCTPP1, DEAF1, DENND6A, DERA, DHX29, DIP2B, DLK2, EIF2AK4, ELF2, EOGT, EPHA4, ERC1, ERF, EXOC4, FADD, FAM13A, FAM169A, FAM50B, FANCE, FBXO10, FBXW11, FCHSD2, FCSK, FGF2, FHIP2A, FKBP14, FRAS1, FTO, GBF1, GIPC1, GLI2, GMDS, GRB10, GSTA4, H3C11, HAUS1, HDHD5, HLTF, HMGCR, HNRNPA2B1, HNRNPR, HOXA11, HOXA9, HSD17B7, IGF2BP2, IL11RA, INF2, INIP, IRAK1BP1, JARID2, KBTBD11, KCNH6, KDELR3, LARGE1, LARP1, LCMT1, LDLR, LYPLAL1, MAST3, MAT2A, MAT2B, MAVS, MBD4, MCM8, MED8, MEGF6, METAP1, METTL24, METTL5, MLLT10, MMACHC, MOB3A, MOB4, MPHOSPH9, MPST, MPZL1, MTA1, MTAP, MUC3A, NAT14, NBPF1, NDRG3, NDUFS4, NEK3, NEK7, NIPSNAP1, NPEPPS, NR2C1, NR3C1, NRN1L, NTAQ1, NTHL1, NUBPL, OCIAD1, OMA1, PABPN1, PARVA, PCGF6, PCLAF, PCNX1, PDCD2, PDCD7, PDE4B, PDGFRL, PER3, PEX11B, PHF2, PIAS1, PIGC, PNKD, POGZ, PPOX, PRAG1, PRMT6, PRORP, PSMD12, PSMG2, PSMG4, PSRC1, PTBP3, PTGFR, PTGR3, PTPN9, PXMP4, RANBP3, RAP1GDS1, RB1, RBL2, RBM25, RBPMS, RECK, REV3L, RFXAP, RHBDF1, RHOU, RIPPLY3, RNF213, RNF217, RPP40, RPUSD3, RSPRY1, S1PR5, SEC14L1, SEC16B, SETBP1, SF3A2, SFMBT1, SH3BP5, SH3D19, SHB, SIMC1, SIRT5, SLC25A12, SLC25A20, SLC25A24, SLC26A1, SLC46A3, SLF2, SMAD4, SMAD7, SNX30, SPATA6, SPTLC2, STAU2, SUGP2, SYCP2, TBCE, TCERG1, TENT4A, TGFBR2, TGFBR3, TIMCC, TK2, TMEM165, TMEM17, TMEM184B, TMEM234, TMEM42, TMEM50B, TOMM40L, TP53BP1, TPM1, TRAPPC11, TYSND1, UBE2E3, UBE2G1, UIMC1, VGLL4, VMP1, VPS13D, WDFY2, WDR33, WNK2, YEATS4, ZBTB14, ZC3H14, ZMYND11, ZNF22, ZNF33B, ZNF586, ZNF792, ZNF827, ZSCAN31, ZSWIM7
Column: oncotarget-08-2916-s004.docx-0-Supplemental_Table_3_Intersection_of_normalization_strategies_1_2_-_319_genes_3
Caption: was substantial with 319 genes representing the intersection of these gene sets (Figure 8B, **Supplementary Table S3**)

Genes (394): AADAT, ABCA1, ABI1, ABR, ACAA2, ACBD6, ACOT4, ACP6, ADAM19, ADD1, ADGRL2, ADK, ADNP, AFG3L2, AGFG1, AGPS, AIFM1, AKAP6, AKTIP, ALDH18A1, ALDH3A2, ALDH5A1, ALG9, ALPI, AMMECR1, ANKS1A, ANO3, ARCN1, ARFGAP3, ARHGAP12, ARHGAP22, ARHGEF6, ARL3, ARMCX5, ARRDC4, ASAP2, ASB5, ASCC1, ATP2B4, ATP8B1, BICC1, BIN1, C17orf100, C18orf54, C21orf58, C2CD2, C2orf69, C6orf136, CAMKMT, CAND1, CASP2, CCDC77, CCDC85A, CCDC89, CDC123, CDC50B, CDCA4, CDH13, CDH2, CDYL, CEP162, CERK, CKLF, CMSS1, CMTM7, CNOT2, COA3, COBLL1, COG6, COG7, COL1A1, COP1, COPS7B, CRADD, CRYZL1, CTDSPL2, CTPS2, CUTC, CXCL12, CXXC5, CYB561D1, DCAF7, DCTPP1, DDX10, DEAF1, DENND1B, DENND6A, DERA, DHX15, DHX29, DIP2B, DLC1, DLK2, DNAAF9, DNAJC13, DNMT1, DYNLT2B, E2F5, EEF2K, EIF2AK4, EIF2B4, ELF2, ELOVL6, EOGT, EPHA4, ERC1, ERF, EXOC4, EXOSC10, EXOSC3, FADD, FAF1, FAM13A, FAM169A, FAM50B, FANCE, FARS2, FBXO10, FBXW11, FCHSD2, FCSK, FGF2, FHIP2A, FHOD1, FKBP14, FMNL2, FRAS1, FTO, GBF1, GIPC1, GLI2, GMDS, GPT2, GRB10, GSTA4, H3C11, HAUS1, HDHD5, HLTF, HMBS, HMGCR, HNRNPA2B1, HNRNPDL, HNRNPR, HOXA11, HOXA9, HS3ST3A1, HSD17B2, HSD17B7, IGF2BP2, IL11RA, INF2, INIP, INTS3, IPO11, IPO8, IRAK1BP1, JARID2, KATNAL1, KBTBD11, KCNH6, KCNN2, KDELR3, KDM2B, KLHDC3, LARGE1, LARP1, LCMT1, LDLR, LOXL4, LRRC20, LYPLAL1, MAP3K1, MAP3K4, MAST3, MAT2A, MAT2B, MAVS, MBD4, MCM8, MED8, MEGF6, METAP1, METTL24, METTL5, MIF4GD, MKLN1, MLLT10, MMACHC, MOB3A, MOB4, MPHOSPH9, MPST, MPZL1, MRPL22, MTA1, MTAP, MTR, MUC3A, NAT14, NBPF1, NDRG3, NDUFS4, NEK3, NEK6, NEK7, NICN1, NIPSNAP1, NPEPPS, NR2C1, NR2F6, NR3C1, NRN1L, NSMCE2, NTAQ1, NTHL1, NUBPL, NUDT6, NUP133, OCIAD1, OMA1, OTULIN, PABPN1, PARP2, PARVA, PCCA, PCGF6, PCLAF, PCNX1, PDCD2, PDCD7, PDE4B, PDE7B, PDGFRL, PDS5B, PER3, PEX11B, PEX14, PHF2, PIAS1, PIGC, PNKD, POGZ, PPM1H, PPOX, PPP1CC, PPP4R1, PRAG1, PRMT6, PRORP, PRR11, PSD3, PSMA5, PSMD12, PSMG1, PSMG2, PSMG4, PSRC1, PTBP3, PTGFR, PTGR3, PTPN9, PXMP4, RALA, RANBP3, RAP1GDS1, RB1, RBL2, RBM25, RBPMS, RECK, REV3L, RFXAP, RGMB, RHBDF1, RHOU, RIPPLY3, RNF213, RNF217, RPP40, RPUSD3, RSPRY1, RTN4IP1, S1PR5, SAAL1, SAE1, SAMD4A, SEC14L1, SEC16B, SET, SETBP1, SF3A2, SFMBT1, SH3BP5, SH3D19, SHB, SIMC1, SIPA1L2, SIRT5, SKP2, SLC25A12, SLC25A20, SLC25A24, SLC26A1, SLC2A1, SLC46A3, SLF2, SMAD4, SMAD7, SMN1, SMYD4, SNX30, SOX4, SPATA6, SPDL1, SPRED2, SPTLC2, SSH1, SSH2, ST3GAL5, STAG3, STARD7, STAU2, STK39, STK40, STXBP6, SUGP2, SUPT3H, SYCP2, TACC2, TBCE, TCERG1, TDP1, TENT4A, TGFBR2, TGFBR3, TIGD5, TIMCC, TK2, TLN2, TMEM126A, TMEM165, TMEM17, TMEM184B, TMEM234, TMEM42, TMEM50B, TNK2, TNRC6B, TOMM40L, TP53BP1, TPM1, TRA2B, TRAPPC11, TRIB2, TRIOBP, TSEN2, TUBB, TYSND1, UBE2E3, UBE2G1, UBE2J1, UBE3A, UBL4A, UCHL5, UIMC1, UNG, USP4, USP7, UVRAG, VGLL4, VLDLR, VMP1, VPS13D, VPS29, WDFY2, WDR33, WNK2, XPO4, YAF2, YEATS4, ZBTB14, ZC3H14, ZMYND11, ZNF22, ZNF318, ZNF33B, ZNF362, ZNF407, ZNF586, ZNF792, ZNF827, ZSCAN31, ZSWIM7
Column: oncotarget-08-2916-s003.docx-0-Supplemental_Table_2_Normalization_strategy_2_comparing_Etop_vs_si-cntrl_decreased_and_si-HIC-Etop_vs_si-cntrl_decreased_genes_-_475_genes_3
Caption: leaving 475 genes whose repression was potentially mediated by HIC1 (Figure 8A, dashed lines; **Supplementary Table S2**)

Paper: PMC5356852
